Paper: PMC6950100
Gene lists read by software from the paper's tables and supplementary files (Rummagene). Names were converted to human gene symbols, whatever the organism studied; row order is not kept.

Column: metabolites-09-00298.nxml--Polymorphism
Genes (6): MTHFR, DNMT3A, TYMS, MTRR, MTR, DNMT3B
